Paper: PMC5865662
Gene lists read by software from the paper's tables and supplementary files (Rummagene). Names were converted to human gene symbols, whatever the organism studied; row order is not kept.

Column: oncotarget-09-14175-s002.xlsx-YAP_signature-Gene
Caption: expressing stable cell lines (Figure 4A). These 62 genes are designated as ‘YAP-signature’ genes (**Supplementary Table 1**)
Genes (62): S100A14 CDH2 FYB1 ADAMTS1 SULF1 NPPB TRAM2 DAPK1 THBS1 CEMIP2 CAPN6 HEG1 MAMDC2 PAPPA FXYD3 DNAH11 CCDC80 NAV3 OLR1 ADAMTS12 COL12A1 TGFB2 S100A8 PLCB4 ABCA8 ATP6V0A4 NEXN PROS1 SRGN SLC44A2 FAT2 FBLN5 CLIC5 SPRR1B FN1 TNNT2 SLITRK6 DAW1 LIFR FSTL1 SLIT2 FYN SERPINB13 MFAP5 IGFBP3 KRT15 LHFPL6 ITGB2 TP63 PLAC8 CYP4F11 FBN1 TGM2 PAPSS2 SULF2 PSG5 ANKRD1 PSG4 GJA5 CLCA2 DAB2 PSG7

Column: oncotarget-09-14175-s004.xlsx-Fig_5E-Gene
Caption: the statistical significance of the change in expression after RUNX3 overexpression is provided in **Supplementary Table 3**
Genes (19): VSNL1 S100A8 MAMDC2 CXCL8 OLR1 SNX10 ARHGAP29 IRF6 CLCA2 ITGB2 IL1A LIMCH1 CYP4F11 IL1B FAT2 LAD1 DSG3 ABCA8 PSG5

Column: oncotarget-09-14175-s004.xlsx-Fig_5E-Gene_1
Caption: the statistical significance of the change in expression after RUNX3 overexpression is provided in **Supplementary Table 3**
Genes (21): COL17A1 S100A8 STC2 PSG5 DSG3 ERBB3 CXCL8 TGM2 SLITRK6 ARHGAP29 FGFBP1 CKMT1B HES1 LAD1 TNNT2 FAT2 SULF2 SERTAD4 MFAP5 ITGB2 NPNT

Column: oncotarget-09-14175-s004.xlsx-Fig_5F-The_list_of_the_genes_and_the_statistical_significance_of_the_change_in_expression_after_RUNX3_overexpression_in_Hs578T_and_BT549
Caption: the statistical significance of the change in expression after RUNX3 overexpression is provided in **Supplementary Table 3**
Genes (15): DAPK1 FGFBP1 ROR1 ZBED2 NT5E WNT5A LAD1 CCN2 SLITRK6 FGF2 SULF2 ITGB2 NEXN CKMT1B TGM2

Column: oncotarget-09-14175-s003.xlsx-Sheet1-p_0_05
Caption: Table 1 and the statistical significance of the change in expression is provided in **Supplementary Table 2**
Genes (59): SSB TGIF2LX APOF NDUFB11 FBLIM1 ADAD1 LMX1B OBP2A RAB3D TSNAX ANKRD31 SLC5A3 PHF5A ELF1 DNALI1 OR6C70 ARAP1 FOXN4 WHRN H2BW2 GABRR1 PLPP7 SYPL2 LHFPL3 DIRAS2 SSTR5 RAB26 PARM1 ELOVL3 SRSF12 LRRC18 SLC47A2 ATPSCKMT SH3PXD2A FGD2 XPNPEP1 RIN2 ACRV1 TLL1 CEL TRAFD1 MAF HOXA5 GOLGA8J NMUR2 COL17A1 MRPL49 LYPD1 PXYLP1 ODAD1 TCERG1L LRTM1 TNXB TUBG2 RNASE1 TSPAN7 WFDC10A OR2M7 MIF
